Source: Rummagene, which extracts columns of genes from supplementary tables. Genes are given as human symbols even where the study used another organism, and not in the table's order.

Genes (70): SRGAP2, GBP1, BST2, STAT1, RIGI, EPSTI1, ZBP1, EPHB2, SP110, NTNG2, ETV7, SIGLEC1, LAP3, TRIM22, IFITM3, DHX58, MT2A, PARP14, IL1RN, HERC5, STAT2, NADK, PARP12, IRF7, KSR1, HELZ2, SERPING1, HERC6, CMPK2, UBA7, AGRN, TRAFD1, PIK3AP1, C1QA, DDX60L, BATF2, DTX3L, UBE2L6, USP18, IFI35, OASL, EIF2AK2, SPATS2L, SAMD9L, SOCS1, ZCCHC2, LAMP3, CUL1, FFAR2, RSPH9, TRANK1, TRIM38, DRAP1, MX1, OAS2, SP140, MX2, DDX60, TMEM140, PLSCR1, FFAR3, UNC93B1, CMTR1, PML, OAS3, PYHIN1, ISG15, RSAD2, TTC21A, SCO2
Column: 41467_2021_22930_MOESM4_ESM.xlsx-Fig_5c_Viremia_tracking-ADAR

Genes (103): KIAA0319L, PARP9, IFIT2, SCIMP, SMTNL1, SHISA5, CAPN2, RPS3, PLXNB2, TDRD7, UBQLNL, ORM1, COMMD8, MATCAP1, RNF213, FCN1, CAPZA1, SRC, NAPA, TOR1B, SP100, CNDP2, CCR1, NAGA, IRF5, C1QB, CSRNP1, RGS12, ZNF496, LAG3, SLC35B2, PPM1K, PIK3R2, DIP2B, RBCK1, IFI6, IFIT1, ZC3HAV1, NRROS, TNK2, CFAP36, GRN, SAMD9, SIGLEC5, XAF1, LY6E, IFI44L, PERM1, EEF1A1, C3AR1, TRIM6, CD300C, TTYH3, WARS1, PLEC, UTRN, PHF11, TCN2, CD274, RPL5, RNH1, NAGK, OR52K2, OAS1, RUBCN, IFI44, SAMD4A, KIAA1958, JUP, P2RY6, NCOA7, EPB41L3, IFIH1, PLEKHO2, MLKL, CD38, TBC1D8, GORASP1, IL27, GPBAR1, ABTB2, E2F2, GTPBP2, MYOF, SDC3, RNF31, CCDC82, TRIM14, CHCHD3, MDK, TRIM25, RPL3, RPL4, RPS23, CHST12, PNPT1, SPTLC2, CSF1R, CCL2, GSKIP, CD163L1, OSBPL5, TMEM150B
Column: 41467_2021_22930_MOESM4_ESM.xlsx-Fig_5c_Post-Viremia-ATF5

Genes (45): LRFN2, MAVS, MYO1E, SHARPIN, EARS2, IKBKE, TBC1D8B, PKIA, GPR68, GBP6, CCL4L2, HNRNPA1, SPDYE3, EGR3, LCN8, SLC25A43, EIF3H, FAM177B, SERPINB9, ACAD9, COPZ2, CD96, NUBP1, SCRIB, PIK3C2B, SFR1, HABP4, CYSLTR2, FUBP1, CC2D1A, CDNF, MKRN3, CMTR1, RAD54B, PRPS1, DSP, NUTM2E, UBE2K, LIMS3, RAP1GDS1, DPY19L3, TRPV1, OSBPL10, B3GAT1, CD81
Column: 41467_2021_22930_MOESM4_ESM.xlsx-Fig_6-Unnamed_0

Genes (62): RHOB, SARS2, TMX4, ITM2B, PLD4, TMEM253, NMNAT1, INF2, PLVAP, DNTTIP1, GABARAPL2, ZMYM3, MYO1C, CCDC92, FBXL16, CLSTN1, TMEM71, CPQ, SULT1B1, CMTM2, HSD17B13, ITPR3, TMEM143, FCER2, UBA7, CNR2, DNAH8, CLTC, TTC34, C12orf42, TRAF3IP2, ZBED11, PID1, ZSCAN5A, SLC6A16, SPOCD1, MINK1, MNDA, NOP10, TAMALIN, ZNF93, BACE2, SYNPO, LAMC1, CSDC2, SMPD3, FCGBP, FNDC11, RAB44, EPS8L2, TMEM59, KCNE3, ARRDC3, HNRNPC, H3-3A, CD37, RPS15, CEP63, SHMT2, CYB5R4, MDGA1, INTS8
Column: 41467_2021_22930_MOESM4_ESM.xlsx-Fig_7_Rash_Day0_Lo-Unnamed_0

Genes (20): ABI3, PTPRM, TMEM63C, DEFA4, NCR3, CACNA2D3, CACNA2D2, ENPP5, CX3CR1, AK5, TOR3A, SPON2, GBP2, SOX13, GYG1, SERINC5, GRAP2, TRERF1, CHD3, C3orf18
Column: 41467_2021_22930_MOESM4_ESM.xlsx-Fig_8-Severe_Dengue_genes

Genes (70): PARP14, IFI35, TRIM22, DRAP1, MX1, MX2, STAT2, TTC21A, UNC93B1, OAS2, DDX60L, OASL, RSPH9, HERC6, SCO2, TRAFD1, MT2A, ZCCHC2, HELZ2, SOCS1, SP140, TRANK1, SP110, ETV7, ADAR, NADK, PLSCR1, ZBP1, CMPK2, RSAD2, KSR1, TRIM38, SAMD9L, DDX60, UBE2L6, PYHIN1, USP18, EPSTI1, SRGAP2, IFITM3, EIF2AK2, LAMP3, EPHB2, BST2, PIK3AP1, CMTR1, ISG15, TMEM140, C1QA, AGRN, HERC5, OAS3, FFAR2, RIGI, SPATS2L, FFAR3, PARP12, NTNG2, DHX58, CUL1, IL1RN, DTX3L, BATF2, STAT1, LAP3, IRF7, UBA7, SERPING1, PML, SIGLEC1
Column: 41467_2021_22930_MOESM4_ESM.xlsx-Fig_8-Viremia_tracking_genes

Genes (59): CD163L1, CAPN2, FCN1, PLEC, OSBPL5, GPBAR1, SRC, IRF5, CCL2, PPM1K, TMEM150B, KIAA1958, GORASP1, IFIT2, SDC3, LY6E, RNF213, PLEKHO2, KIAA0319L, NAGK, CSF1R, SCIMP, NRROS, SHISA5, CHST12, OAS1, CNDP2, SIGLEC5, P2RY6, PIK3R2, RUBCN, JUP, MYOF, TRIM6, C3AR1, RNH1, C1QB, SPTLC2, SLC35B2, CD300C, TOR1B, IL27, RBCK1, NAGA, WARS1, LAG3, TTYH3, EPB41L3, NAPA, GRN, RGS12, ZC3HAV1, E2F2, TBC1D8, ATF5, PLXNB2, ZNF496, RNF31, TCN2
Column: 41467_2021_22930_MOESM4_ESM.xlsx-Fig_8-Post-viremia_status_vs_baseline

Genes (48): RPL4, TRIM14, GSKIP, IFIH1, ZC3HAV1, CCR1, UTRN, NCOA7, RPS23, RPL3, EEF1A1, DIP2B, MATCAP1, MLKL, IFI44, MDK, RPL5, COMMD8, XAF1, UBQLNL, SMTNL1, SAMD9, PNPT1, IFIT1, TDRD7, IFI6, GTPBP2, CD38, CCDC82, CAPZA1, OR52K2, RPS3, CSRNP1, RNF213, IFI44L, IFIT2, ABTB2, PARP9, TNK2, TRIM25, CFAP36, SP100, SAMD4A, CHCHD3, ORM1, CD274, PERM1, PHF11
Column: 41467_2021_22930_MOESM4_ESM.xlsx-Fig_8-Post-viremia_status_vs_baseline_1

Paper: PMC8144425
